Paper: PMC5454127
Gene lists read by software from the paper's tables and supplementary files (Rummagene). Names were converted to human gene symbols, whatever the organism studied; row order is not kept.

Column: mmc2.xlsx-A_15_IDs-Unnamed_3
Caption: Supplementary material: Table DB1 : List of top-down HR-MS/MS identifications for direct infusion (A), direct injection of protein extracts to µLC-HR-MS/MS (B), µLC-HR-MS/MS after RP1, RP2, RP3 and GF pre-fractionations (C), and for all combined strategies (D)
Genes (8): ACTB, PTMA, SCN2A, TMSB10, TMSB4X, TXN, UBC, VIM

Column: mmc2.xlsx-B_52_IDs-Unnamed_4
Genes (31): ACTB, AKR1B1, ANXA1, ASTL, ATP5MJ, C3, COX5B, ETFA, FABP5, GANAB, H2AC14, H2BC1, H2BC11, H2BC21, H4C1, H4C3, HBB, HNRNPM, HSPB1, IGF2BP3, MDH2, RPS27A, TMPO, TMSB4X, TUBA3C, TUBB4B, UBA52, UBC, UBXN1, VTN, ZP2

Column: mmc2.xlsx-C_372_IDs-Unnamed_4
Genes (167): AKR1B1, APOA2, APOC3, ARHGEF10L, ARMC3, ARPP19, ATOX1, ATP5ME, ATP5MJ, ATP5PD, ATXN1L, BEND4, BPHL, CALU, CCDC6, CDK5R2, CKAP4, CLPTM1, CMBL, COLQ, COX5B, COX6A1, COX6C, COX7A2, COX7B, COX8A, COXFA4, CPEB3, CRYAB, CSN1S1, CTSD, DDX31, DGKZ, DPYSL3, EFCAB5, EFCAB6, EIF4H, ERH, ERP29, F2, FAM229A, FGA, FGB, FGG, FKBP2, FLNB, FMNL2, GAPDH, GATM, GSTA1, H1-10, H1-3, H1-4, H2AC19, H2AC6, H2AJ, H2BC1, H2BC11, H2BC14, H2BC21, H3-5, H4C1, HBB, HECTD4, HINT2, HMGN3, HNRNPA1, HNRNPF, HNRNPM, HNRNPUL1, HP1BP3, HSBP1, HSPA12A, HSPB1, HSPD1, HSPG2, IGF2R, IGSF10, IPO4, IRX1, KLF12, KRT18, KRT81, LMNB1, LRSAM1, MACROH2A2, MAN2B1, MARCKS, MARCKSL1, MDH2, MGAT4C, MRPL52, MRPL57, MTHFSD, MYL6, MYRFL, NALF2, NDUFAB1, NLRP3, NPM1, NRG2, NUP153, OR2A7, OR5W2, PCNP, PEBP1, PEG10, PGAM2, PPARGC1B, PPP1R13L, PPP2R5D, PPP3CC, PRG4, PROCR, PTMS, PTPRO, PUM1, RALYL, RBM3, ROBO3, RPGRIP1L, RPL39, RYR2, S100A11, SCAF1, SEPTIN11, SERBP1, SERPINA3, SERPINA5, SERPINE2, SETD1A, SH2D7, SIX3, SLC7A7, SMARCA5, SNRPD2, SNRPF, SNTN, SRGN, STMN1, SYTL5, TEAD2, TIMM10, TIMM9, TMA7, TMSB10, TMSB4X, TRMT112, TTR, TUBA1C, UBA52, UBB, UBC, UBE2I, UBXN1, UFC1, UQCR10, UQCRC1, VAMP3, YBX1, YBX3, ZFP91, ZNF106, ZNF341, ZNF608, ZNF609, ZP2

Column: mmc2.xlsx-D_386_IDs_TOTAL-Unnamed_5
Genes (188): ACTB, AKR1B1, ANXA1, APOA2, APOC3, ARHGEF10L, ARMC3, ARPP19, ASTL, ATOX1, ATP5ME, ATP5MJ, ATP5PD, ATXN1L, BEND4, BPHL, C3, CALU, CANX, CCDC6, CDK5R2, CKAP4, CLPTM1, CMBL, COLQ, COX5B, COX6A1, COX6C, COX7A2, COX7B, COX8A, COXFA4, CPEB3, CRYAB, CSN1S1, CSNK2B, CTSD, DDX31, DGKZ, DPYSL3, EFCAB5, EIF4H, ERH, ERP29, ETFA, F2, FABP5, FAM229A, FGA, FGB, FGG, FKBP2, FLNB, FMNL2, GANAB, GAPDH, GATM, GSTA1, H1-10, H1-3, H2AC14, H2AC19, H2AC6, H2AJ, H2BC1, H2BC11, H2BC14, H2BC21, H3-5, H4C1, H4C3, HBB, HECTD4, HINT2, HMGN3, HNRNPA1, HNRNPC, HNRNPF, HNRNPM, HNRNPUL1, HP1BP3, HSBP1, HSPA12A, HSPB1, HSPD1, HSPG2, IGF2BP3, IGF2R, IGSF10, IPO4, IRX1, KLF12, KRT18, KRT81, LMNB1, LRSAM1, MACROH2A2, MAN2B1, MARCKS, MARCKSL1, MDH2, MGAT4C, MRPL52, MRPL57, MTHFSD, MYL6, MYRFL, NALF2, NDUFAB1, NLRP3, NPM1, NRG2, NUP153, OR2A7, OR5W2, PCNP, PEBP1, PEG10, PGAM2, PPARGC1B, PPP1R13L, PPP2R5D, PPP3CC, PRG4, PROCR, PTMA, PTMS, PTPRO, PUM1, RALYL, RBM3, ROBO3, RPGRIP1L, RPL39, RPS27A, RYR2, S100A11, SCAF1, SCN2A, SEPTIN11, SERBP1, SERPINA3, SERPINA5, SERPINE2, SETD1A, SH2D7, SIX3, SLC7A7, SMARCA5, SNRPD2, SNRPF, SNTN, SRGN, STMN1, SYTL5, TEAD2, TIMM10, TIMM9, TMA7, TMPO, TMSB10, TMSB4X, TRMT112, TTR, TUBA1C, TUBA3C, TUBB4B, TXN, UBA52, UBB, UBC, UBE2I, UBXN1, UFC1, UQCR10, UQCRC1, VAMP3, VIM, VTN, WDR27, YBX1, YBX3, ZFP91, ZNF106, ZNF341, ZNF608, ZNF609, ZP2

Column: mmc3.xlsx-Genes-Gene_names
Caption: Supplementary material: Table DB2. Gene Ontology analysis of the proteins identified by top-down HR-MS/MS in bovine ovarian follicular cells
Genes (187): ACTB, AKR1B1, ANXA1, APOA2, APOC3, ARHGEF10L, ARMC3, ARPP19, ASTL, ATOX1, ATP5ME, ATP5MJ, ATP5PD, ATXN1L, BEND4, BPHL, C3, CALU, CANX, CCDC6, CDK5R2, CKAP4, CLPTM1, CMBL, COLQ, COX5B, COX6A1, COX6C, COX7A2, COX7B, COX8A, COXFA4, CPEB3, CRYAB, CSN1S1, CSNK2B, CTSD, DDX31, DGKZ, DPYSL3, EFCAB5, EIF4H, ERH, ERP29, ETFA, F2, FABP5, FAM229A, FGA, FGG, FKBP2, FLNB, FMNL2, GANAB, GAPDH, GATM, GSTA1, H1-10, H1-3, H2AC14, H2AC19, H2AC6, H2AJ, H2BC1, H2BC11, H2BC14, H2BC21, H3-5, H4C1, H4C3, HBB, HECTD4, HINT2, HMGN3, HNRNPA1, HNRNPC, HNRNPF, HNRNPM, HNRNPUL1, HP1BP3, HSBP1, HSPA12A, HSPB1, HSPD1, HSPG2, IGF2BP3, IGF2R, IGSF10, IPO4, IRX1, KLF12, KRT18, KRT81, LMNB1, LRSAM1, MACROH2A2, MAN2B1, MARCKS, MARCKSL1, MDH2, MGAT4C, MRPL52, MRPL57, MTHFSD, MYL6, MYRFL, NALF2, NDUFAB1, NLRP3, NPM1, NRG2, NUP153, OR2A7, OR5W2, PCNP, PEBP1, PEG10, PGAM2, PPARGC1B, PPP1R13L, PPP2R5D, PPP3CC, PRG4, PROCR, PTMA, PTMS, PTPRO, PUM1, RALYL, RBM3, ROBO3, RPGRIP1L, RPL39, RPS27A, RYR2, S100A11, SCAF1, SCN2A, SEPTIN11, SERBP1, SERPINA3, SERPINA5, SERPINE2, SETD1A, SH2D7, SIX3, SLC7A7, SMARCA5, SNRPD2, SNRPF, SNTN, SRGN, STMN1, SYTL5, TEAD2, TIMM10, TIMM9, TMA7, TMPO, TMSB10, TMSB4X, TRMT112, TTR, TUBA1C, TUBA3C, TUBB4B, TXN, UBA52, UBB, UBC, UBE2I, UBXN1, UFC1, UQCR10, UQCRC1, VAMP3, VIM, VTN, WDR27, YBX1, YBX3, ZFP91, ZNF106, ZNF341, ZNF608, ZNF609, ZP2
